Source: Rummagene, which extracts columns of genes from supplementary tables. Genes are given as human symbols even where the study used another organism, and not in the table's order.

Genes (5): SLITRK5 HDC SLITRK3 SLITRK6 SLITRK1
Column: tre-09-739-s003.xlsx-Table_e-1-Gene
Caption: Click here for additional data file

Genes (409): SLITRK3 MDGA2 SEC16A ALS2CL FBRSL1 MGAM OR6P1 TENM4 EIF3A CSNK2A3 APC2 DIDO1 GIGYF2 PKD1 NOXA1 FAT1 RBM34 BRCA2 EDEM1 WNK1 MICAL1 ZNF609 PTPRS SKA3 VEZT DST RGS14 TEKTIP1 TAF1L GPSM1 NRP2 PLEKHG4B CC2D2A PLD1 DSG2 CCDC136 HRC SLC43A2 DSCAM EEA1 PRDM13 CYP4V2 VWA7 LTBP1 CNGA1 ARID1A NELFB OR4Q3 CTBP2 PRKRA LAMC3 KLHDC7A NIFK TENT5A ACAN VPS13D C16orf96 ZNF880 CACNA1I COL6A6 HDC ACACB ZC3H18 ALOX5AP DBH H2AC4 ZNF142 TMPRSS11A SPATA32 LLGL2 BCLAF1 ACAD10 GRIP2 GFRA1 WDR90 DSPP DNAH1 CACNA2D4 UBR4 FBXO40 NPHP4 LCA5L PKDREJ TSHR CYP1A1 TSPAN16 ADCK5 EYS GEN1 FAM78B SLC7A2 TOP3A LRRC61 VPS13C KLB PIGT SRRD DNAH12 SHANK1 ITGA2 LIPA MYO7A TTN DEFB124 TUBGCP6 MCC PPP1R16A ARAP2 MCF2L CCDC88C SYNE2 SEC16B TMPRSS9 COL6A3 OLFML1 ZGRF1 IREB2 TET1 GRK7 DDX53 DHX57 SIPA1L2 NEU2 OR2G6 CCHCR1 MUC6 GAK WDR87 ZNF518A MACF1 TTC34 RYR2 FLG WDR97 SLC39A14 LIFR ANKMY1 PER2 TNS2 GIMAP8 KAT2B FANCM GSDMB TTC21B MYO3B DNAH9 CRY1 C1QTNF12 GSE1 CNOT12 TMEM131 CARD10 SALL3 KCP PPARGC1B JAG2 FLII RECQL5 KPNA2 SLC36A3 MALRD1 BLTP1 ANO9 ARID1B SH3RF2 MYO15A INTS1 HSPG2 EPHA6 FMN1 MYH11 AIMP1 ADGRD2 NEB MYH15 TRIOBP PTCH2 CD48 TEP1 CROCC MIB2 PCNX2 LAMA2 SYNM FRMPD1 PPIE UGDH MUC17 RREB1 NWD1 ARHGEF12 ZFR2 ANKFN1 PCDHA4 SLITRK5 FAT4 CCDC57 CACNA1G ALPK3 SLC51A ZNF469 FHDC1 FBN3 CDH4 NEBL TEDC1 KRTAP17-1 SLC37A4 UTRN CELSR3 MYT1L CFAP54 FLNC SEMA4F LYAR LRSAM1 MUC5B LAMA5 SLC9A3 PRUNE2 TOR1AIP1 PCDHGB3 ATG2B DSP DAB2 ZNFX1 ZNF717 DNAJA4 C1orf167 TTC39A DOCK1 DPY19L4 ITPR2 MAK16 SLITRK6 LOC400499 PRSS12 FABP12 NTSR1 EML6 GARIN5B BTNL8 FRAS1 DNAH11 UAP1L1 TIMD4 ME3 KCNH1 TTLL11 RNF31 USH2A CFAP46 ARHGAP8 HUWE1 PPRC1 PITRM1 NELFE FCAMR PLEC FLNB TRPM5 KIAA1671 EPHA1 OR4C5 FRYL VASN NID1 FBH1 PLA2G2A NCOR1 KCNV2 SCYL3 CCDC28A RIMBP2 NOS1 ASB2 LRBA MYBBP1A OBSCN FAN1 FUBP3 SEMA6B STIL HLA-B NPEPL1 KALRN SLC35G1 BDP1 PLEKHG6 ELF1 TNC JSRP1 ABCA4 CACNA1H OTOF OBSL1 MAP4 NME8 MUC2 TET3 KCNA5 PALM3 MPDZ FGFR3 COL11A1 ZFP62 CEP250 ITGAE MUC22 MUC12 RTEL1 EIF4ENIF1 PKD1L1 FNDC7 NPC1L1 PPL HYDIN CD163L1 PLPPR3 PIEZO1 SLITRK1 SVEP1 DSTYK SLC4A5 DNAH8 FCGR2A SEC24C CFAP47 GTSE1 COL23A1 LRP2 PIGO TMEM53 HSPA4L TMEM175 BOD1L1 BAHCC1 SCART1 TMC4 OR4A5 SMARCC1 ZNF236 EPPK1 ZNF177 OTOG UBA7 SEC23B NT5DC2 GPR37L1 MEGF6 FAT2 KRABD3 SPEG FLNA ACOT4 RB1CC1 ZHX2 ALK MUC16 FLG2 RTL1 DHRS7B APPL2 KAT6A ADGRF1 STARD9 ISLR2 MAML3 KANSL1 PLIN4 ADAMTSL2 AXIN1 GIGYF1 NACAD GCNT2 LYST HECTD1 ROBO4 CACNA1B FYB1 CEMIP2 NECTIN3 FAM186A CDH23 RBP3 LRTM3 HECW1 SYNE1 FNDC1 POLL RP1L1 CADM1 TNN ADAMTS2 PAXBP1 SPON2 CC2D1A RARRES1 SGSM2 PSMC3IP CIITA YTHDC2 ZNF292 PCDHGB5 IGSF9B GPT MYO9B ZNF284 SPTBN5
Column: tre-09-739-s003.xlsx-Table_e-4-Gene_name
Caption: Click here for additional data file

Genes (320): SLC32A1 TATDN3 TP53BP2 CDK17 LACC1 SLC16A8 PRKCG B3GALT1 IMPG1 FOXO4 CACNG4 UROS ANO3 ANOS1 ACTR3B ZNF883 GPR27 AMOT PRMT8 SLC18A2 PPP1R9A RGS20 ABI2 MIEN1 FKBP1B CCDC106 LYRM9 WNT1 GAREM2 GABRA4 CELF5 RIMS4 OPRK1 ANKRD63 GNAL MINDY4B RIC8B IDNK KCNE5 PLPPR1 COA6 PSD2 P2RY12 STRIP2 SLC6A3 PPP1R1B MYORG HRH3 FAM171B PIANP KHDRBS2 COCH MT-ND2 SV2C ATP2B1 POU3F4 CTXN1 HEPACAM HSPBP1 HS3ST5 CAMKV RGS14 FBXL16 NWD1 LRRTM1 KCNJ14 KCNIP1 ELMOD1 SLC35D3 OPHN1 PLPPR3 C6orf141 TTYH1 DLX6 PDE1B GABRG1 TCAF1 NDUFAF8 RPRML FAT3 HHIPL1 DCLK2 ICAM5 ZFR PHLPP1 TUNAR AQP4 KLHL2 FAM181B GPR75 TRIL SLC1A3 METRN AMZ1 SPEF1 HACD2 CGREF1 FAM120C CPNE5 GAD2 NSG2 ASPHD1 SIPA1L1 DLL3 PRSS35 PCDHGC3 ATP1A2 PDE10A SYTL5 CRYM RPE65 WNT10B LGI1 NHLH1 AP1S1 NDUFS3 C1QTNF4 QDPR RLBP1 SLC1A4 ACBD7 TNIK GPR149 LRTM2 MT-CO2 ARL3 TH LAMP5 PCDH10 IL17D PTPN5 GNAO1 BLCAP HEY1 ARPP19 LYPD1 DRD1 LMO3 SNTA1 MAPK1 PITPNC1 SMOX DACH2 GPR52 KCTD17 CACNA1E PCP4 SRARP RANBP3L SPX FAM184B AKAP5 AHCYL1 ARPP21 CALB1 TOMM70 GSG1L PCDH11X GAS2L2 OTOF PON2 GABRB1 PRB2 LRRC10B LHFPL1 SESN3 PCP4L1 CNMD SH2D5 HTR2C PCYT1B CDH4 MMD TMEM158 DTNBP1 GRM3 CSMD2 CHRM4 SORCS3 NCDN ANKRD34B OPN4 PLPPR4 RGS8 GPR88 GBX2 HTR6 SCN4B SLC1A2 YJEFN3 HES5 SGIP1 EFNB3 HTR3A GPR143 GPR37L1 WIF1 KCNK4 PPP2R2B CST3 SLCO1C1 SCD5 SYNDIG1L THRA C4orf50 CDH20 KIRREL3 GALNTL6 RGS9 KLF16 DRD3 MAPK4 KLHL1 NECAB2 KCNIP2 MLC1 NDRG2 ANKS1B SMIM45 RAB40B LRRC7 NKAIN4 DBX2 NTSR2 KCNH4 CCM2 LIX1 HSPH1 RET PNPLA5 ROBO2 KCTD4 ST8SIA3 C10orf105 ITPKB KCNA4 GNG7 PDE7B SMARCD3 SLC25A23 GPR85 ZSWIM9 RAP1GAP TMEM74B CCDC78 SHISA9 MZT1 ABCG2 GPR6 PPP3CA CCDC163 FKBP1A NETO2 SP9 ADCYAP1R1 PRR7 CPE TAC1 DGKB PENK ARL2 HTR1D SYT6 EML2 MRM1 PJA1 TEDC1 POU3F2 AMBN CAMKMT ACSBG1 IGSF22 INSYN2A SNN GABRA2 SHISA7 GRIK4 ALDH5A1 LINGO3 TTL SLC7A11 PNMT RYR3 GABRA5 CYP46A1 RASD2 BCR GPR101 SOWAHA CLU LRRN1 LRPAP1 SLC18A3 DACT2 SIX3 VAX1 NDP SLITRK2 PDYN DACH1 STON2 JAKMIP1 FAM149A DIPK1C PSD ADISSP GPC5 ETNPPL MYO10 CABLES1 RASL10B RESP18 HPCA ENHO NR2E1 OPALIN CORT GCSH ADORA2A SYNPR
Column: tre-09-739-s003.xlsx-Table_e-8-Description
Caption: Click here for additional data file

Genes (54): SNN FAT3 CDH4 GNG7 GPR37L1 PCDH10 PLPPR3 PHLPP1 LRPAP1 DRD3 DCLK2 RPE65 GPR52 ITPKB PPP1R9A KCTD17 AMOT NTSR2 PSD TOMM70 FAM171B RYR3 TMEM74B FAM184B OTOF ADISSP RGS14 GPC5 WNT10B PLPPR4 CACNA1E GPR149 TNIK ALDH5A1 MAPK4 ATP2B1 HHIPL1 NDRG2 NWD1 YJEFN3 HTR2C RAP1GAP TEDC1 LACC1 ZNF883 AMBN CDH20 TATDN3 KCNIP2 CHRM4 OPRK1 NETO2 ADCYAP1R1 EML2
Column: tre-09-739-s003.xlsx-Table_e-9-Gene_name
Caption: Click here for additional data file

Genes (6): NTSR1 OPRK1 PCDH10 OPRM1 NTSR2 NTS
Column: tre-09-739-s003.xlsx-Table_e-10-Gene; tre-09-739-s003.xlsx-Table_e-11-Gene
Caption: Click here for additional data file

Paper: PMC6878847
